Source: Rummagene, which extracts columns of genes from supplementary tables. Genes are given as human symbols even where the study used another organism, and not in the table's order.

Genes (483): PAX6 VEGFB MYO5B SYNJ2 DCHS1 GUCY1B1 RBSN ITPR1 IMPA2 ONECUT2 PLCG2 SMC3 PLLP ZEB1 MAPK12 RHOB NFKBIA ATM F3 MYL5 KIF2C F11R CLIC4 COL18A1 HDAC4 ACTN1 PCBD1 CLDN12 RHOA TAL1 SNAI2 CRIP1 IGF1R PKMYT1 PRKCZ SMC1B ENAH INPP4B VNN1 LAMC2 SH2B2 TYMS PRKAA2 MAP3K4 BLK COL2A1 CD24 IFT88 PAX8 DGKD DGKH GPSM2 TTK ACVRL1 CASK STAT3 THBS2 BRCA1 CDC6 EZR CXCL12 SCARF1 PPP2R5B NKRF MEIS1 VCL CDKN2C CAV1 HEG1 ITGB4 RUVBL2 DBF4 COL3A1 MCM6 NUMA1 DGKG MPDZ COMMD3 PPARG MAPK3 DGKI SPP1 SHC2 ITGA6 WNT7B FGF2 ITGA3 CCNE2 MEF2C TNIP1 TCF21 MAP3K2 PIP5K1A DGKA CLDN11 HCLS1 NHERF1 TXN LAMA4 SFN MCM3 ADORA2A ID2 GREM1 STAT2 NFIB BMP6 HDAC2 PSAP BCL3 COL4A2 KL INPP5A PDCD11 ORC1 PPL TGFB1I1 CAPN1 TGFB2 AQP1 LAMC3 PSMD11 GRB14 MATN2 HHEX BUB1 ANK1 TLR4 CDKN1A CDK6 KPNA3 ADAM9 CCL20 FN1 ADRB2 FZD7 F12 TGFB1 FOXA1 IRF9 TDP1 ITGB6 APC SHC3 TFDP2 HDAC5 PTK2 B4GALT1 ABCA12 CDC25C PPP1R12A AFAP1L2 FJX1 COMMD9 ID3 ORC6 MAD2L2 ERBIN EXOC8 PARD3 FOXC2 PLCB4 TGFB3 STK4 ECT2 TJP1 MAP3K8 PIK3CB MYO19 COL4A4 MGMT JAG1 ZYX TM4SF4 PDGFB DPF2 AFDN MAP2K5 CDC7 ITGB1 PRKD1 MYH10 CD82 PTK7 CELSR1 RAC3 ILK COMMD1 CDKN2A MAGI2 CUL7 FYN SMC1A PGF TSG101 CFLAR RAC2 SOD2 TNFRSF21 ESPL1 LATS2 SAA1 CDKN1C MCM7 BUB3 BCL2 RRAS ITGA5 CLDN4 FOXA3 INPP4A TBX3 IGF1 SPRY4 CRB3 FLG MAP3K3 TSC2 COMP GAL POLR2A ITGA10 MYL9 PARP1 TNK2 FGFR3 ATR MYH9 SAA2 HMGA2 LIF EYA1 GPX1 YAP1 MDM2 GJA1 ICAM1 NFKB2 IRF1 HDAC1 SNAI1 SHROOM3 ITGB2 SDC1 COL4A1 MAD2L1 COL1A1 NEDD4L GRHL1 RASA2 IL1R1 PODXL VDR TLN1 PTPN6 PRKACA RAMP2 CDC16 PIK3R4 ENG VEGFC CTNNA1 AKR1C3 PLCB1 PLAUR PIP5K1C MAGI1 DSP BMP2 THBS1 CDH2 PDZK1IP1 LAMA5 MAPK7 GATM MYD88 ACP5 CCND2 WEE1 PRKCH CBLB CSPG5 PLCB3 PPP2R2D LAMA1 RASA1 FOS PIK3C2B TGFBR1 PRKDC SKP1 ITGB5 LAMA2 PARD6B ITGB3 GGT1 RBL1 EVPL GAB2 MET MMP1 PAK4 NME1 XDH PRKD2 E2F5 PKP2 GRB7 ITGA7 FARP2 ITGA4 CTTN NFKBIZ MAPK8 SGK1 FZD1 PRICKLE2 ZFP36 DLX6 MYLK TRAF2 BASP1 OSR1 PTGS2 CNTNAP2 PDE4D IRAK1 GLG1 TGFA WDR77 CD40 PHF10 RAP1B COMMD10 CSTA TRAF5 GDNF DLX5 RPS6KA5 MUC1 HRAS NPPB CCNA2 MYH11 ITPR2 PDGFA C3 IRF6 JAM3 DVL3 MYO5C ITPKA KRT14 PLS1 MTDH COL5A2 TNFRSF1A PDGFRA CDC25A VTN HCK FZD2 L1CAM RHOQ STYK1 HBEGF LAMA3 CUL4B THBS3 FLNA SRF PLCD1 E2F1 TRAF6 EREG UNC5CL GATA6 COL1A2 VCAM1 ANAPC7 CXCL8 CLDN1 KRAS HMGA1 DEFB1 COL5A3 MAPK13 PLK1 ELF3 SIX2 BMP4 KRT4 MCM2 ACTN2 SUMO2 MYL12A SERPINA1 PDE2A PIK3CD CCND1 GADD45B COL5A1 ENO3 RRAS2 SYNJ1 PDZK1 ITGA11 INPPL1 CDK2 RXRA IRAK4 PCNA COL6A2 LHX1 CDK4 CCNB2 PLCD4 ITGAV CDIPT MCM4 CDC45 EGFR CXCL3 CDC20 COMMD8 EPHA2 BUB1B ITGA8 PLEC PDGFRB COL11A1 CASP7 BMPR2 BAD PLCD3 CDK1 F2RL1 DMD CCNB1 ANXA1 ARL2 NR3C1 PRKX MCM5 CDS1 ROCK1 FGFR2 ACTB LAMB3 BCL2L1 BIRC3 TRAF1 FAT4 LAMB2 TNK1 CHEK1 MYC MAP2K3 CXCL2 ERBB2 PTTG1 CX3CL1 PDE10A MAP3K20 TLR2 LAT FOXC1 DUSP9 STAT4 PLAU CCNE1 PMP22 IL18 FBXW11 SOX9 ACVR1 ETS1 WNT5A KRT3 SHC1 SALL1 TFAP2C TICAM1
Column: mmc2.xls-Foglio1-Unnamed_1
Caption: of genes involved in proximal tubular cell-extracellular matrix interactions including laminins, collagens, and integrins (**Table S3**)  Table S3. Functional Characterization of DEGs for Selected Pathways

Paper: PMC4400646
